Paper: PMC7172624
Gene lists read by software from the paper's tables and supplementary files (Rummagene). Names were converted to human gene symbols, whatever the organism studied; row order is not kept.

Column: main.nxml--Cytokine_median_range
Caption: Results of immunological markers analysis are shown in **Table 2**  Levels of nasal immunological markers gene expression at enrollment and after 48 h of treatmentEnrollmentCCL2CCL5IL-8IL-6CXCL10TLR2
Genes (5): CCL2, CCL5, CXCL10, IL6, TLR2
